Paper: PMC12065906
Source: Rummagene, which extracts columns of genes from supplementary tables. Genes are given as human symbols even where the study used another organism, and not in the table's order.

Column: 41598_2025_908_MOESM9_ESM.csv--Supplementary_Table_5a_Mann-Whitney_p-values_for_Genes_Evaluated_in_TCGA_Cohorts
Genes (78): ACTA1 ADM ALDH1A3 ANKS6 AQP4 ARNT2 B3GNT5 BCAS1 BMP2 CA1 CACNB2 CES2 COL12A1 COL8A1 COXFA4L3 CPN1 CREB3L1 CYP26B1 CYP2C18 CYP2C9 DACT1 DHRS9 FAIM2 FAM174B FCRL1 FMO1 FNDC1 FUT9 FYN HIF3A ID1 ID3 IKZF2 ITGB7 KBTBD11 KIAA1755 KIF5C LAMA3 MARK1 MCTP1 MME MMP14 MSX1 MUC4 OAS1 OPCML OTC PAK3 PDZD2 PHYHD1 PLA2G2A PLA2R1 PLEKHH2 PPP1R3B RASA4 RASGRF2 RGMA SCEL SDC2 SEMA5A SERPINB10 SERPINE1 SLC30A2 SMAD9 SORBS3 SOX2 SPINK1 SPP1 SYTL2 TFF2 TGFB2 TLE2 TM4SF4 TRPV6 UGT2B10 UGT2B7 VSIG1 ZNF467
